Paper: PMC8653122
Source: Rummagene, which extracts columns of genes from supplementary tables. Genes are given as human symbols even where the study used another organism, and not in the table's order.

Column: CPT-110-1358.nxml--Isoforms
Caption: Table **2**  Mean MRs ± SD of the six CYP isoformsCYP1A2CYP2C19CYP3ACYP2B6CYP2C9CYP2D6
Genes (6): CYP2C9 CYP1A2 CYP2D6 CYP2C19 CYP3A4 CYP2B6
